Paper: PMC5614583
Source: Rummagene, which extracts columns of genes from supplementary tables. Genes are given as human symbols even where the study used another organism, and not in the table's order.

Column: main.nxml--Gene
Caption: the expression of stem cell marker genes tended to be lower in these cells (**Table 2**)  Stem cell marker gene expression from RNA sequencing data in CCLE(H69, SBC5, H209, DMS114, A549)SOX2POU5F1BKLF4MYCCD44PROM1
Genes (6): CD44, KLF4, MYC, POU5F1B, PROM1, SOX2
